Paper: PMC4303599 (part 5 of 5)
Gene lists read by software from the paper's tables and supplementary files (Rummagene). Names were converted to human gene symbols, whatever the organism studied; row order is not kept.

Column: jgenv03p0029s1.xlsx-supplementary_Table_S2-Unnamed_141
Genes (9): INSC, NUMBL, RBM44, APOE, USP54, KAZALD1, ATP1B1, KLHL23, GPR135

Column: jgenv03p0029s1.xlsx-supplementary_Table_S2-Unnamed_142
Genes (9): BEX4, TPST1, LIPT1, TRPC5, DPP4, TLCD5, DEF8, RNF26, BARX1

Column: jgenv03p0029s1.xlsx-supplementary_Table_S2-Unnamed_143
Genes (7): MKX, LRRC61, HOMER2, AMH, AGFG2, MAN2A1, RC3H1

Column: jgenv03p0029s1.xlsx-supplementary_Table_S2-Unnamed_144
Genes (8): TMEM87B, THTPA, INTS2, SYT14, LARGE1, TSPAN2, FADS6, BCAM

Column: jgenv03p0029s1.xlsx-supplementary_Table_S2-Unnamed_145
Genes (7): ATP10D, RARRES1, DYM, CCBE1, LY6G5C, ADAM22, GLUD2

Column: jgenv03p0029s1.xlsx-supplementary_Table_S2-Unnamed_146
Genes (7): PAFAH1B2, UBE2Z, SLC66A3, ZNF503, DHRS4L2, CCHCR1, EPB41L1

Column: jgenv03p0029s1.xlsx-supplementary_Table_S2-Unnamed_147
Genes (5): GOT1, BICD1, PLOD3, KLK15, OCEL1

Column: jgenv03p0029s1.xlsx-supplementary_Table_S2-Unnamed_148
Genes (6): CD99L2, SYT3, USP29, TES, CHD1L, ALG10B

Column: jgenv03p0029s1.xlsx-supplementary_Table_S2-Unnamed_149
Genes (6): FAM43B, NKD2, GOLGA3, ANKRD6, ORC5, TUBA1A

Column: jgenv03p0029s1.xlsx-supplementary_Table_S2-Unnamed_150
Genes (5): FOXS1, HECTD2, CLCN5, TEX9, TP73

Column: jgenv03p0029s1.xlsx-supplementary_Table_S2-Unnamed_151
Genes (6): RTL3, HSDL2, L3MBTL3, GGT7, ADAMTS20, PALB2

Column: jgenv03p0029s1.xlsx-supplementary_Table_S2-Unnamed_152
Genes (6): TBX5, GPR52, CYP4V2, PCNT, MTHFD2L, PRKAR2B

Column: jgenv03p0029s1.xlsx-supplementary_Table_S2-Unnamed_153
Genes (6): XIAP, IGF1R, SLC9A4, TAF1B, GSTA4, CHST10

Column: jgenv03p0029s1.xlsx-supplementary_Table_S2-Unnamed_154
Genes (6): TIPE1, STEAP2, KLHL20, SLC16A14, PYGB, BRF1

Column: jgenv03p0029s1.xlsx-supplementary_Table_S2-Unnamed_155
Genes (5): CCND2, TCF7L1, BEGAIN, USP31, PHF6

Column: jgenv03p0029s1.xlsx-supplementary_Table_S2-Unnamed_156
Genes (5): ABCC3, TBC1D20, GPR153, APBA1, SLC35B3

Column: jgenv03p0029s1.xlsx-supplementary_Table_S2-Unnamed_158
Genes (5): ALG10, TMEM9, HS3ST1, SMAD3, SLAIN2

Column: jgenv03p0029s1.xlsx-supplementary_Table_S2-Unnamed_159
Genes (5): PPP1R3F, ADCY3, TAF3, WT1, HK1

Column: jgenv03p0029s1.xlsx-supplementary_Table_S2-Unnamed_160
Genes (5): DENND1A, ATP8B1, PCDHAC2, TAOK3, LONP2

Column: jgenv03p0029s1.xlsx-supplementary_Table_S2-Unnamed_161
Genes (5): RNF168, CLEC2L, HEY1, ZDHHC13, ZNF469

Column: jgenv03p0029s1.xlsx-supplementary_Table_S2-Unnamed_162
Genes (5): USF3, NRN1, SPTBN5, CALHM5, SCYL3
